Paper: PMC4262975
Source: Rummagene, which extracts columns of genes from supplementary tables. Genes are given as human symbols even where the study used another organism, and not in the table's order.

Column: 12859_2014_Article_392.nxml--Unnamed_0
Caption: disease etiology in the original GWAS reports, herein, we identify additional plausible candidates (Table **3**)  eQTL statistics on ChrX diabetes GWAS hitsF8AK095886CTAG2IKBKGCTAG1BF8A1SLC10A3Contig21200_RCXM_210086SLC6A8ARHGAP4BC030106HSS00085101PLXNB3
Genes (9): F8A1, CTAG2, ARHGAP4, SLC6A8, PLXNB3, CTAG1B, IKBKG, F8, SLC10A3
